Paper: PMC13731259
Source: Rummagene, which extracts columns of genes from supplementary tables. Genes are given as human symbols even where the study used another organism, and not in the table's order.

Column: Data_Sheet_1.docx-39-SNV_Type; Table_2.xlsx-Alzheimer_genes-Additional_figure_2; Table_2.xlsx-Alzheimer_genes-Unnamed_2
Genes (24): ABCA7, ADAM10, APOE, APP, BIN1, CASS4, CD2AP, CD33, CLU, CR1, EPHA1, FERMT2, MAPT, MS4A4A, MS4A6A, PICALM, PLD3, PSEN1, PSEN2, PTK2B, SMARCA4, SORL1, TM2D3, TREM2

Column: Table_2.xlsx-Parkinson_genes-Parkinson_genes
Genes (19): ACMSD, ATP13A2, BST1, COMT, GBA1, HLA-DQB1, HLA-DRB5, LRRK2, MAPT, PARK7, PINK1, PRKN, SLC6A3, SNCA, SREBF1, STK39, STX4, SYNJ1, TMEM230

Column: Table_2.xlsx-Parkinson_genes-Unnamed_2
Genes (16): ACMSD, ATP13A2, BST1, COMT, GBA1, HLA-DRB5, LRRK2, PARK7, PINK1, PRKN, SNCA, SREBF1, STK39, STX4, SYNJ1, TMEM230

Column: Table_2.xlsx-SOD_activity_genes-SOD_activity_genes; Table_2.xlsx-SOD_activity_genes-Unnamed_2
Genes (5): CCS, NQO1, SOD1, SOD2, SOD3

Column: Table_2.xlsx-Neuron_death_genes-Neuron_death_genes; Table_2.xlsx-Neuron_death_genes-Unnamed_2
Genes (29): ATF4, ATG7, CTNNB1, ENDOG, FBXO7, FBXW7, FZD1, HIF1A, IL10, LANCL1, MCL1, MEAK7, NCOA7, NONO, NR4A3, OXR1, PARK7, PARP1, PINK1, PRKN, RACK1, REST, SLC1A1, SLC7A11, TBC1D24, TLDC2, TLR4, TLR6, WNT1

Column: Table_2.xlsx-Oxidative_stress_genes-Oxidative_stress_genes
Genes (106): ABCC2, ABL1, AKT1, ALAD, ALS2, ANGPTL7, APP, ATOX1, ATRN, BTG1, C19orf12, CA3, CHRNA4, CYGB, DGKK, DHCR24, DUOX1, DUOX2, EPX, ERCC1, ERCC2, ERCC3, ERCC6, ERCC8, ETFDH, FGF8, GCLC, GCLM, GPX4, GPX6, GSS, HAO1, HMOX1, HMOX2, IDH1, IPCEF1, KRT1, LIAS, LPO, LRRK2, MAPK8, MBL2, MICB, MMP14, MPO, MSRA, MSRB2, MSRB3, MT-CO1, MT-ND3, MTF1, NAPRT, NCOA7, NDUFA12, NDUFA6, NDUFB4, NDUFS2, NDUFS8, NEIL1, NQO1, NUDT1, OGG1, OXR1, OXSR1, PAGE4, PDLIM1, PINK1, PNKP, PON2, PRDX1, PRDX2, PRDX3, PRDX4, PRDX5, PRDX6, PRKN, PRNP, PSEN1, PSIP1, PSMB5, PTGS1, PTGS2, PXDN, PXDNL, RBPMS, RGS14, RRM2B, SCARA3, SELENOK, SELENOP, SGK2, SIRT1, SLC23A2, SRXN1, STC2, STK25, TAT, THG1L, TLDC2, TOR1A, TPO, TXN2, UCN, VNN1, WRN, XPA

Column: Table_2.xlsx-Oxidative_stress_genes-Unnamed_2
Genes (104): ABCC2, ABL1, AKT1, ALAD, ALS2, ANGPTL7, APP, ATOX1, ATRN, BTG1, C19orf12, CA3, CHRNA4, CYGB, DGKK, DHCR24, DUOX1, DUOX2, EPX, ERCC1, ERCC2, ERCC3, ERCC6, ERCC8, ETFDH, FGF8, GCLC, GCLM, GPX4, GPX6, GSS, HAO1, HMOX1, HMOX2, IDH1, IPCEF1, KRT1, LIAS, LPO, LRRK2, MAPK8, MBL2, MICB, MMP14, MPO, MSRA, MSRB2, MSRB3, MTF1, NAPRT, NCOA7, NDUFA12, NDUFA6, NDUFB4, NDUFS2, NDUFS8, NEIL1, NQO1, NUDT1, OGG1, OXR1, OXSR1, PAGE4, PDLIM1, PINK1, PNKP, PON2, PRDX1, PRDX2, PRDX3, PRDX4, PRDX5, PRDX6, PRKN, PRNP, PSEN1, PSIP1, PSMB5, PTGS1, PTGS2, PXDN, PXDNL, RBPMS, RGS14, RRM2B, SCARA3, SELENOK, SELENOP, SGK2, SIRT1, SLC23A2, SRXN1, STC2, STK25, TAT, THG1L, TLDC2, TOR1A, TPO, TXN2, UCN, VNN1, WRN, XPA

Column: Table_2.xlsx-Hydrogen_peroxidase_genes-Hydrogen_peroxidase_genes
Genes (131): ABL1, ADA, ADAM9, AIF1, AIFM1, ANKZF1, ANXA1, APEX1, APOA4, APTX, AQP1, AREG, ARG1, AXL, BAD, BAK1, BCL2, BNIP3, CAPN2, CASP3, CAT, CBX8, CD36, CD38, CDK1, CHUK, COL1A1, CRK, CRYAB, CYP1B1, DAPK1, DUSP1, ECT2, EEF2, ETS1, EZH2, FABP1, FKBP1B, FOSL1, FOXO1, FOXO3, FXN, FYN, GLRX2, GNAO1, GPR37, GPR37L1, GPX1, GPX3, HBA1, HBB, HDAC2, HDAC6, HGF, HP, HSF1, HSPD1, IL6, IMPACT, JAK2, JUN, KCNA5, KDM6B, KLF2, KLF4, KPNA4, LCN2, LDHA, MAP1LC3A, MAP3K5, MAPK13, MAPK7, MB, MET, MGST1, MT-ND1, MT-ND5, NET1, OSER1, PAWR, PAX2, PCGF2, PCNA, PDCD10, PDE8A, PDGFD, PDGFRB, PLEKHA1, PPIF, PPP1R15B, PPP2CB, PPP5C, PRDX3, PRKAA1, PRKCD, PRKD1, PSAP, PTK2B, PYCR1, RELA, RHOB, RIPK1, RIPK3, RNF112, RPS3, SDC1, SETX, SIGMAR1, SIRPA, SIRT1, SLC8A1, SMPD3, SP1, SPHK1, SRC, STAR, STAT6, STK24, STK26, TNFAIP3, TP53INP1, TRAP1, TRPA1, TRPC6, TRPM2, TXN, TXNIP, UBE3A, XRCC1, ZNF277, ZNF580

Column: Table_2.xlsx-Hydrogen_peroxidase_genes-Unnamed_2
Genes (129): ABL1, ADA, ADAM9, AIF1, AIFM1, ANKZF1, ANXA1, APEX1, APOA4, APTX, AQP1, AREG, ARG1, AXL, BAD, BAK1, BCL2, BNIP3, CAPN2, CASP3, CAT, CBX8, CD36, CD38, CDK1, CHUK, COL1A1, CRK, CRYAB, CYP1B1, DAPK1, DUSP1, ECT2, EEF2, ETS1, EZH2, FABP1, FKBP1B, FOSL1, FOXO1, FOXO3, FXN, FYN, GLRX2, GNAO1, GPR37, GPR37L1, GPX1, GPX3, HBA1, HBB, HDAC2, HDAC6, HGF, HP, HSF1, HSPD1, IL6, IMPACT, JAK2, JUN, KCNA5, KDM6B, KLF2, KLF4, KPNA4, LCN2, LDHA, MAP1LC3A, MAP3K5, MAPK13, MAPK7, MB, MET, MGST1, NET1, OSER1, PAWR, PAX2, PCGF2, PCNA, PDCD10, PDE8A, PDGFD, PDGFRB, PLEKHA1, PPIF, PPP1R15B, PPP2CB, PPP5C, PRDX3, PRKAA1, PRKCD, PRKD1, PSAP, PTK2B, PYCR1, RELA, RHOB, RIPK1, RIPK3, RNF112, RPS3, SDC1, SETX, SIGMAR1, SIRPA, SIRT1, SLC8A1, SMPD3, SP1, SPHK1, SRC, STAR, STAT6, STK24, STK26, TNFAIP3, TP53INP1, TRAP1, TRPA1, TRPC6, TRPM2, TXN, TXNIP, UBE3A, XRCC1, ZNF277, ZNF580

Column: Table_2.xlsx-Reactive_oxygen_genes-Reactive_oxygen_genes
Genes (48): AGAP3, AKR1C3, AKT1, APOD, APOE, CAMKK2, COA8, CRYGD, EGFR, ERCC6L2, FER, FOS, GSTP1, HEBP2, HIF1A, HYAL1, HYAL2, MAPK1, MAPK3, MAPK8, MAPK9, MAPT, MMP2, MMP9, MPV17, NCF1, NME8, NUDT15, PDGFRA, PDK2, PJVK, PKD2, PLK3, PPARGC1A, PPARGC1B, PRDX5, PTPRK, PTPRN, PXN, ROMO1, SESN1, SESN2, SESN3, TPM1, TRA2B, TREX1, TXNRD2, UCP1

Column: Table_2.xlsx-Antioxidant_activity_genes-Antioxidant_activity_genes
Genes (89): ALB, ALOX5AP, APOA4, APOE, APOM, CAT, CCS, CLIC2, CYGB, DUOX1, DUOX2, EPX, FABP1, GJA8, GPX1, GPX2, GPX3, GPX4, GPX5, GPX6, GPX7, GPX8, GSR, GSTA1, GSTK1, GSTM2, GSTO1, GSTO2, GSTP1, GSTT1, GSTZ1, HBA1, HBB, HBD, HBE1, HBG1, HBG2, HBM, HBQ1, HBZ, HP, IPCEF1, LPO, LRRK2, LTC4S, MGST1, MGST2, MGST3, MPO, MT3, NQO1, NXN, PARK7, PRDX1, PRDX2, PRDX3, PRDX4, PRDX5, PRDX6, PRXL2A, PTGES, PTGS1, PTGS2, PXDN, PXDNL, RGN, S100A9, SELENOF, SELENOS, SELENOT, SELENOW, SESN2, SIRT3, SNCA, SOD1, SOD2, SOD3, SRXN1, SZT2, TNF, TP53INP1, TPO, TXN, TXNDC17, TXNDC2, TXNRD1, TXNRD2, TXNRD3, UBIAD1

Column: Table_2.xlsx-Antioxidant_activity_genes-Unnamed_2
Genes (88): ALB, ALOX5AP, APOA4, APOE, APOM, CAT, CCS, CLIC2, CYGB, DUOX1, DUOX2, EPX, FABP1, GJA8, GPX1, GPX2, GPX3, GPX4, GPX5, GPX6, GPX7, GPX8, GSR, GSTA1, GSTK1, GSTM2, GSTO1, GSTO2, GSTP1, GSTZ1, HBA1, HBB, HBD, HBE1, HBG1, HBG2, HBM, HBQ1, HBZ, HP, IPCEF1, LPO, LRRK2, LTC4S, MGST1, MGST2, MGST3, MPO, MT3, NQO1, NXN, PARK7, PRDX1, PRDX2, PRDX3, PRDX4, PRDX5, PRDX6, PRXL2A, PTGES, PTGS1, PTGS2, PXDN, PXDNL, RGN, S100A9, SELENOF, SELENOS, SELENOT, SELENOW, SESN2, SIRT3, SNCA, SOD1, SOD2, SOD3, SRXN1, SZT2, TNF, TP53INP1, TPO, TXN, TXNDC17, TXNDC2, TXNRD1, TXNRD2, TXNRD3, UBIAD1

Column: Table_2.xlsx-Double_strand_break_genes-Double_strand_break_genes; Table_2.xlsx-Double_strand_break_genes-Unnamed_2
Genes (166): ABRAXAS1, ACTR2, ACTR5, ACTR8, AP5S1, AP5Z1, APBB1, APLF, APTX, ARID2, ATM, ATP23, AUNIP, BABAM1, BABAM2, BARD1, BLM, BRCA1, BRCA2, BRCC3, BRIP1, CDC45, CDC7, CDCA5, CHEK2, CIB1, CNOT12, CYREN, DCLRE1A, DCLRE1B, DCLRE1C, DDX1, DEK, DNTT, DTX3L, EME1, EME2, ERCC8, ESCO2, EXD2, EYA1, EYA3, FANCD2, FANCM, FBH1, FIGNL1, FMN2, FUS, GEN1, GGN, GINS2, GINS4, H2AX, H3-4, HELQ, HERC2, HMCES, HSF2BP, HUS1B, KASH5, KAT5, KDM1A, KDM2A, KDM4D, KHDC3L, KLHL15, MAD2L2, MARF1, MCM2, MCM3, MCM4, MCM5, MCM6, MCM7, MCM8, MCM9, MCMDC2, MDC1, MEIOB, MEIOC, MLH1, MMS22L, MORF4L1, MRE11, MTA1, NBN, NHEJ1, NIPBL, NSD2, NSMCE1, NSMCE2, NUCKS1, NUDT16, NUDT16L1, OOEP, OTUB2, PALB2, PARP9, PAXIP1, PIAS4, PML, POLM, POLN, POT1, PPP4C, PPP4R2, PRDM9, PRKDC, PRPF19, PSMD14, RAD21, RAD21L1, RAD50, RAD51AP2, RAD52, RAD54B, RADX, RBBP8, REC8, REV3L, RFWD3, RIF1, RMI1, RNF138, RNF168, RNF169, RNF8, RPA4, SAMHD1, SEM1, SETMAR, SETX, SFPQ, SFR1, SLX1A, SLX4, SMARCAD1, SMC5, SMCHD1, SPIDR, SPIRE1, SPIRE2, SPO11, SWSAP1, TDP2, TENT4A, TERF2IP, TFIP11, TONSL, TP53, TP53BP1, TRIP13, TWIST1, UBE2N, UBE2V2, UIMC1, WAS, WDR48, XRCC5, XRCC6, YY1, ZBTB7A, ZCWPW1, ZFYVE26, ZNF365, ZSWIM7

Column: Table_2.xlsx-Base_excision_repair_genes-Base_excision_repair_genes; Table_2.xlsx-Base_excision_repair_genes-Unnamed_2
Genes (38): APEX1, APEX2, DNA2, ERCC6, FAM168A, FEN1, HMGA2, HMGB1, HUWE1, LIG1, LIG3, MPG, MUTYH, NEIL1, NEIL2, NEIL3, NTHL1, OGG1, PARP2, PCNA, POLB, POLD1, POLE, POLG, POLL, POLQ, PRMT6, RPA1, RPA2, RPA3, SIRT6, SMUG1, TDG, UNG, USP47, WRN, XPA, XRCC1

Column: Table_2.xlsx-Mismatch_repair_genes-Mismatch_repair_genes; Table_2.xlsx-Mismatch_repair_genes-Unnamed_2
Genes (10): ABL1, AXIN2, MLH3, PMS1, PMS2, POLD2, PRKCG, RNASEH2A, SETD2, TP73

Column: Table_2.xlsx-Nucleotideexcision_repair_gen-Nucleotide_excision_repair_genes; Table_2.xlsx-Nucleotideexcision_repair_gen-Unnamed_2
Genes (49): AQR, ATXN3, CCNH, CDK7, CETN1, CETN2, COMMD1, COPS2, COPS3, COPS4, COPS5, COPS6, COPS7A, COPS7B, COPS8, CUL4A, CUL4B, EP300, ERCC2, ERCC5, GPS1, GTF2H2, GTF2H2C, GTF2H5, HMGN1, ISY1, POLR2A, POLR2B, POLR2C, POLR2D, POLR2E, POLR2F, POLR2G, POLR2H, POLR2I, POLR2J, POLR2K, POLR2L, PPIE, RAD23A, RAD23B, RBX1, RNF111, SLC30A9, TCEA1, USP7, UVSSA, XAB2, ZNF830

Column: Table_2.xlsx-DNA_repair_genes-DNA_repair_genes; Table_2.xlsx-DNA_repair_genes-Unnamed_2
Genes (198): ACTL6A, ADPRS, ANKLE1, ASF1A, ATR, ATRIP, ATRX, BACH1, BCCIP, BOD1L1, BTG2, CDC14B, CDC5L, CDK1, CDK2, CDK9, CENPS, CEP164, CGAS, CHAF1A, CHAF1B, CHD1L, CHEK1, CHRNA4, CINP, CLSPN, CSNK1E, DDB1, DDB2, DDX11, DMAP1, DOT1L, EEPD1, EID3, EMSY, ENDOV, EPC2, ERCC1, ERCC3, ERCC4, ETAA1, EXO1, EYA2, EYA4, FAN1, FANCA, FANCC, FANCG, FANCL, FBXO6, FH, FOXM1, FZR1, GADD45A, GTF2H1, GTF2H3, GTF2H4, HDAC10, HELB, HINFP, HSF1, HUS1, IGHMBP2, INIP, INO80, INO80B, INO80C, INO80D, INO80E, INTS3, JMY, KAT7, KIF22, KIN, KMT5B, KMT5C, MCRS1, MEN1, MMS19, MNAT1, MORF4L2, MRNIP, MSH2, MSH3, MSH6, MUS81, NABP1, NABP2, NFRKB, NONO, NOP53, NPM1, NSMCE3, NSMCE4A, NUDT1, OTUB1, PAGR1, PARK7, PARP1, PARP3, PARP4, PARPBP, PDS5A, PDS5B, PIF1, PNKP, POLA1, POLE2, POLG2, POLH, POLI, POLK, PPP5C, PSME4, PTTG1, PWWP3A, RAD1, RAD17, RAD18, RAD51AP1, RAD51B, RAD51C, RAD51D, RAD54L, RAD9A, RAD9B, RBM17, RECQL, RECQL4, RECQL5, RFC2, RFC3, RFC4, RFC5, RMI2, RNF113A, RPAIN, RPS3, RRM2B, RTEL1, RUVBL1, RUVBL2, SHLD1, SHLD2, SHLD3, SHPRH, SIRT7, SLF1, SLF2, SMARCAL1, SMC1A, SMC3, SMC6, SMG1, SSRP1, STUB1, SUMO1, SUPT16H, TAOK1, TAOK3, TDP1, TEX15, TFPT, TICRR, TIMELESS, TOPBP1, TREX1, TREX2, TRIM28, TRIP12, TRRAP, TTC5, UBE2A, UBE2B, UBE2D3, UBE2T, UBE2U, UBE2W, UBQLN4, UBR5, UCHL5, UFL1, UHRF1, UPF1, USP28, USP3, USP45, USP51, UVRAG, VCP, WDHD1, WRAP53, XPC, XRCC2, XRCC3, ZBTB1, ZMPSTE24, ZRANB3

Column: Table_2.xlsx-Cancer-related_genes-Cancer-related_genes
Genes (408): ABL1, ABL2, ACVR2A, ADAMTS20, ADGRA2, ADGRB3, ADGRL3, AFF1, AFF3, AKAP9, AKT1, AKT2, AKT3, ALK, AMER1, APC, AR, ARID1A, ARID2, ARNT, ASXL1, ATF1, ATM, ATR, ATRX, AURKA, AURKB, AURKC, AXL, BAP1, BCL10, BCL11A, BCL11B, BCL2, BCL2L1, BCL2L2, BCL3, BCL6, BCL9, BCR, BIRC2, BIRC3, BIRC5, BLM, BLNK, BMPR1A, BRAF, BRD3, BRIP1, BTK, BUB1B, CARD11, CBL, CCND1, CCND2, CCNE1, CD79A, CD79B, CDC73, CDH1, CDH11, CDH2, CDH20, CDH5, CDK12, CDK4, CDK6, CDK8, CDKN2A, CDKN2B, CDKN2C, CEBPA, CHEK1, CHEK2, CIC, CILK1, CKS1B, CMPK1, COL1A1, CRBN, CREB1, CREBBP, CRKL, CRTC1, CSF1R, CSMD3, CTNNA1, CTNNB1, CYLD, CYP2C19, CYP2D6, DAXX, DCC, DDB2, DDIT3, DDR2, DEK, DICER1, DNMT3A, DPYD, DST, EGFR, EML4, EP300, EP400, EPHA3, EPHA7, EPHB1, EPHB4, EPHB6, ERBB2, ERBB3, ERBB4, ERCC1, ERCC2, ERCC3, ERCC4, ERCC5, ERG, ESR1, ETS1, ETV1, ETV4, EXT1, EXT2, EZH2, FANCA, FANCC, FANCD2, FANCF, FANCG, FAS, FBXW7, FGFR1, FGFR2, FGFR3, FGFR4, FH, FLCN, FLI1, FLT1, FLT3, FLT4, FN1, FOXL2, FOXO1, FOXO3, FOXP1, FOXP4, FZR1, G6PD, GATA1, GATA2, GATA3, GDNF, GNA11, GNAQ, GNAS, GRM8, GUCY1A2, HCAR1, HIF1A, HLF, HNF1A, HOOK3, HRAS, HSP90AA1, HSP90AB1, IDH1, IDH2, IGF1R, IGF2, IGF2R, IKBKB, IKBKE, IKZF1, IL2, IL21R, IL6ST, IL7R, ING4, IRF4, IRS2, ITGA10, ITGA9, ITGB2, ITGB3, JAK1, JAK2, JAK3, JUN, KAT6A, KAT6B, KDM5C, KDM6A, KDR, KEAP1, KIT, KLF6, KMT2A, KMT2C, KNL1, KRAS, LAMP1, LCK, LIFR, LPP, LRP1B, LTF, LTK, MAF, MAFB, MAGEA1, MAGI1, MALT1, MAML2, MAP2K1, MAP2K2, MAP2K4, MAP3K7, MAPK1, MAPK8, MARK1, MARK4, MBD1, MCL1, MDM2, MDM4, MEN1, MET, MITF, MLH1, MLLT10, MMP2, MN1, MPL, MRE11, MSH2, MSH6, MTOR, MTR, MTRR, MUC1, MUTYH, MYB, MYC, MYCL, MYCN, MYD88, MYH11, MYH9, NBN, NCOA1, NCOA2, NCOA4, NF1, NF2, NFE2L2, NFKB1, NFKB2, NIN, NKX2-1, NLRP1, NOTCH1, NOTCH2, NOTCH4, NPM1, NRAS, NSD1, NSD2, NTRK1, NTRK3, NUMA1, NUP214, NUP98, PAK3, PALB2, PARP1, PAX3, PAX5, PAX7, PAX8, PBRM1, PBX1, PDE4DIP, PDGFB, PDGFRA, PDGFRB, PER1, PGAP3, PHOX2B, PIK3C2B, PIK3CA, PIK3CB, PIK3CD, PIK3CG, PIK3R1, PIK3R2, PIM1, PKHD1, PLAG1, PLCG1, PLEKHG5, PML, PMS1, PMS2, POT1, POU5F1, PPARG, PPP2R1A, PRDM1, PRKAR1A, PRKDC, PSIP1, PTCH1, PTEN, PTGS2, PTPN11, PTPRD, PTPRT, RAD50, RAF1, RALGDS, RARA, RB1, RECQL4, REL, RET, RHOH, RNASEL, RNF2, RNF213, ROS1, RPS6KA2, RRM1, RUNX1, RUNX1T1, SAMD9, SBDS, SDHA, SDHB, SDHC, SDHD, SEPTIN9, SETD2, SF3B1, SGK1, SH2D1A, SMAD2, SMAD4, SMARCA4, SMARCB1, SMO, SMUG1, SOCS1, SOX11, SOX2, SRC, SSX1, STK11, STK36, SUFU, SYK, SYNE1, TAF1, TAF1L, TAL1, TBX22, TCF12, TCF3, TCF7L1, TCF7L2, TCL1A, TET1, TET2, TFE3, TGFBR2, TGM7, THBS1, TIMP3, TLR4, TLX1, TNFAIP3, TNFRSF14, TNK2, TOP1, TP53, TPR, TRIM24, TRIM33, TRIP11, TRRAP, TSC1, TSC2, TSHR, UBR5, UGT1A1, USP9X, VHL, WAS, WRN, WT1, XPA, XPC, XPO1, XRCC2, ZNF384, ZNF521

Column: Table_2.xlsx-Cancer-related_genes-Unnamed_2
Genes (407): ABL1, ABL2, ACVR2A, ADAMTS20, ADGRA2, ADGRL3, AFF1, AFF3, AKAP9, AKT1, AKT2, AKT3, ALK, AMER1, APC, AR, ARID1A, ARID2, ARNT, ASXL1, ATF1, ATM, ATR, ATRX, AURKA, AURKB, AURKC, AXL, BAP1, BCL10, BCL11A, BCL11B, BCL2, BCL2L1, BCL2L2, BCL3, BCL6, BCL9, BCR, BIRC2, BIRC3, BIRC5, BLM, BLNK, BMPR1A, BRAF, BRD3, BRIP1, BTK, BUB1B, CARD11, CBL, CCND1, CCND2, CCNE1, CD79A, CD79B, CDC73, CDH1, CDH11, CDH2, CDH20, CDH5, CDK12, CDK4, CDK6, CDK8, CDKN2A, CDKN2B, CDKN2C, CEBPA, CHEK1, CHEK2, CIC, CILK1, CKS1B, CMPK1, COL1A1, CRBN, CREB1, CREBBP, CRKL, CRTC1, CSF1R, CSMD3, CTNNA1, CTNNB1, CYLD, CYP2C19, CYP2D6, DAXX, DCC, DDB2, DDIT3, DDR2, DEK, DICER1, DNMT3A, DPYD, DST, EGFR, EML4, EP300, EP400, EPHA3, EPHA7, EPHB1, EPHB4, EPHB6, ERBB2, ERBB3, ERBB4, ERCC1, ERCC2, ERCC3, ERCC4, ERCC5, ERG, ESR1, ETS1, ETV1, ETV4, EXT1, EXT2, EZH2, FANCA, FANCC, FANCD2, FANCF, FANCG, FAS, FBXW7, FGFR1, FGFR2, FGFR3, FGFR4, FH, FLCN, FLI1, FLT1, FLT3, FLT4, FN1, FOXL2, FOXO1, FOXO3, FOXP1, FOXP4, FZR1, G6PD, GATA1, GATA2, GATA3, GDNF, GNA11, GNAQ, GNAS, GRM8, GUCY1A2, HCAR1, HIF1A, HLF, HNF1A, HOOK3, HRAS, HSP90AA1, HSP90AB1, IDH1, IDH2, IGF1R, IGF2, IGF2R, IKBKB, IKBKE, IKZF1, IL2, IL21R, IL6ST, IL7R, ING4, IRF4, IRS2, ITGA10, ITGA9, ITGB2, ITGB3, JAK1, JAK2, JAK3, JUN, KAT6A, KAT6B, KDM5C, KDM6A, KDR, KEAP1, KIT, KLF6, KMT2A, KMT2C, KMT2D, KNL1, KRAS, LAMP1, LCK, LIFR, LPP, LRP1B, LTF, LTK, MAF, MAFB, MAGEA1, MALT1, MAML2, MAP2K1, MAP2K2, MAP2K4, MAP3K7, MAPK1, MAPK8, MARK1, MARK4, MBD1, MCL1, MDM2, MDM4, MEN1, MET, MITF, MLH1, MLLT10, MMP2, MN1, MPL, MRE11, MSH2, MSH6, MTOR, MTR, MTRR, MUC1, MUTYH, MYB, MYC, MYCL, MYCN, MYD88, MYH11, MYH9, NBN, NCOA1, NCOA2, NCOA4, NF1, NF2, NFE2L2, NFKB1, NFKB2, NIN, NKX2-1, NLRP1, NOTCH1, NOTCH2, NOTCH4, NPM1, NRAS, NSD1, NSD2, NTRK1, NTRK3, NUMA1, NUP214, NUP98, PAK3, PALB2, PARP1, PAX3, PAX5, PAX7, PAX8, PBRM1, PBX1, PDE4DIP, PDGFB, PDGFRA, PDGFRB, PER1, PGAP3, PHOX2B, PIK3C2B, PIK3CA, PIK3CB, PIK3CD, PIK3CG, PIK3R1, PIK3R2, PIM1, PKHD1, PLAG1, PLCG1, PLEKHG5, PML, PMS1, PMS2, POT1, POU5F1, PPARG, PPP2R1A, PRDM1, PRKAR1A, PRKDC, PSIP1, PTCH1, PTEN, PTGS2, PTPN11, PTPRD, PTPRT, RAD50, RAF1, RALGDS, RARA, RB1, RECQL4, REL, RET, RHOH, RNASEL, RNF2, RNF213, ROS1, RPS6KA2, RRM1, RUNX1, RUNX1T1, SAMD9, SBDS, SDHA, SDHB, SDHC, SDHD, SEPTIN9, SETD2, SF3B1, SGK1, SH2D1A, SMAD2, SMAD4, SMARCA4, SMARCB1, SMO, SMUG1, SOCS1, SOX11, SOX2, SRC, SSX1, STK11, STK36, SUFU, SYK, SYNE1, TAF1, TAF1L, TAL1, TBX22, TCF12, TCF3, TCF7L1, TCF7L2, TCL1A, TET1, TET2, TFE3, TGFBR2, TGM7, THBS1, TIMP3, TLR4, TLX1, TNFAIP3, TNFRSF14, TNK2, TOP1, TP53, TPR, TRIM24, TRIM33, TRIP11, TRRAP, TSC1, TSC2, TSHR, UBR5, UGT1A1, USP9X, VHL, WAS, WRN, WT1, XPA, XPC, XPO1, XRCC2, ZNF384, ZNF521

Column: Table_2.xlsx-Senescence_genes-Senescence_genes; Table_2.xlsx-Senescence_genes-Unnamed_2
Genes (112): ABL1, AKT1, ALDH1A3, ATM, BMI1, CALR, CCL2, CCL20, CCL5, CCL8, CCNA2, CCNB1, CCND1, CCNE1, CD44, CDC25C, CDK2, CDK4, CDK6, CDKN1A, CDKN1B, CDKN1C, CDKN2A, CDKN2B, CDKN2C, CDKN2D, CHEK1, CHEK2, CITED2, COL1A1, COL3A1, CREG1, CXCL1, CXCL2, CXCL5, CXCL8, E2F1, E2F3, EGR1, ETS1, ETS2, FGF2, FGF7, FN1, GADD45A, GLB1, GSK3B, HRAS, ID1, IFNG, IGF1, IGF1R, IGFBP2, IGFBP3, IGFBP4, IGFBP5, IGFBP7, IL11, IL1A, IL1B, IL6, ING1, IRF3, IRF5, IRF7, LMNB1, MAP2K1, MAP2K3, MAP2K6, MAPK14, MDM2, MMP1, MMP10, MMP12, MMP3, MORC3, MYC, NBN, NFIA, NFKB1, NOX4, PCNA, PIK3CA, PLAU, PLAUR, PRKCD, PTEN, RB1, RBL1, RBL2, SATB1, SERPINB2, SERPINE1, SIRT1, SOD1, SOD2, SPARC, TBX2, TBX3, TERF2, TERT, TGFB1, TGFB1I1, TIMP1, TIMP2, TNF, TP53, TP53BP1, TWIST1, VEGFA, VEGFB, VIM
